Paper: PMC4129458
Gene lists read by software from the paper's tables and supplementary files (Rummagene). Names were converted to human gene symbols, whatever the organism studied; row order is not kept.

Column: NIHMS447745-supplement-3.xlsx-Table_S1-Unnamed_1
Caption: (GST-Muted), we used Illumina sequencing to identify proteins specifically bound by GST-LYN (Fig. 2a, **Supplementary Table 1**)
Genes (75): ADAM22, ANGPT2, ANKRD54, ARHGAP19, CBX6, CDH23, CFAP298, CFAP91, CNOT10, CPT1A, CYP4V2, DDX21, DENND2C, DNA2, DTL, DTX3, DUOXA1, DVL2, E2F6, ERO1A, FBXO28, FRS2, FSD1L, GTPBP3, HBS1L, HDGFL3, HNRNPK, HOXC4, HSP90B1, HTR2A, KHDRBS2, KYNU, LAMP2, LNP1, LRRIQ3, MCL1, NFYB, NKAPL, OCLN, OSBPL11, PAK1, PIK3R3, PLAUR, PLEKHH2, PRKCB, PRUNE2, RASSF8, RBM11, RDX, RIMS2, RNF180, SCG3, SCIMP, SH2D1A, SH2D3C, SH2D4A, SLC12A4, SLC22A16, SLITRK4, SPESP1, TADA2A, TFDP3, TGDS, TMX1, TNFSF12, TPTE2, TTYH3, TUBB4A, TYW1, UGP2, YEATS4, ZCCHC7, ZNF189, ZNF423, ZNF577

Column: NIHMS447745-supplement-3.xlsx-Table_S2-Unnamed_1
Caption: (GST-Muted), we used Illumina sequencing to identify proteins specifically bound by GST-LYN (Fig. 2a, **Supplementary Table 1**)
Genes (294): ABHD10, ACMSD, ACRV1, ADAM22, ADGRA3, ADGRG2, ADGRG5, ADRB2, AFAP1, AIF1L, AIFM3, AKT2, ALPL, ANKRD13A, ANXA6, APOBEC3A, AQP11, ARL6IP6, ARSG, ATP11B, BAMBI, BBX, BCKDK, BDH2, BEX2, BIN2, BTN1A1, C15orf40, C3AR1, C3orf49, C8orf74, C9orf43, CACNB1, CAMKMT, CAMP, CASP2, CBARP, CCDC102B, CD180, CD207, CD33, CDC25C, CDH1, CDKAL1, CEP95, CFAP92, CFD, CKMT2, CLEC10A, CLEC11A, CLIP1, CLYBL, CNOT2, COQ8B, CREB1, CSGALNACT1, CTPS2, CXXC1, DAB2, DAPK3, DCTN6, DDIT4L, DHRS2, DHX29, DIAPH3, DNALI1, DYNLT2B, EAPP, ECHS1, EHHADH, ELAPOR1, ELF2, ENC1, ENO2, EOGT, EPS8, EQTN, ERVV-1, EXTL2, FAM149A, FAM221B, FANCL, FARP2, FCRL4, FEZ1, FGD6, FOXN2, GABBR2, GDF15, GEM, GEMIN6, GFRA2, GLIS3, GNAT2, GOLPH3, GPKOW, GPLD1, GRB14, GRK6, GTF2A1L, GTF3C2, HINFP, HLA-DQB2, HOXA9, HOXD10, ICAM1, IFT81, IGFBP5, IL20, IL22RA1, ING3, INHBA, INTS3, ITGA9, KCNQ2, KDELR3, KHDC4, KLHL24, KLHL32, L3MBTL2, LCP2, LURAP1, LYG2, MAGEB10, MAGEB2, MALT1, MAP3K13, MAP6, MAPDA, MARK3, MBTPS1, MBTPS2, MCPH1, MECP2, MED1, MED24, MPIG6B, MPP1, MRAS, MROH7, MRPL15, MRPL40, MTAP, MTIF3, MYL1, MYNN, MYRIP, NAA10, NANP, NCAPH, NCAPH2, NEXN, NF2, NFE2L1, NFYA, NOXA1, NRIP2, NRXN3, NSFL1C, NUBP1, NUP58, NUPR1, NXPH4, OGDH, ONECUT2, OR11A1, OR1A1, OTUD6B, OXSR1, PAK2, PAPSS2, PARP11, PARP6, PDGFD, PDGFRA, PDLIM5, PGD, PHF12, PIDD1, PIK3CG, PIK3IP1, PIP4P2, PMCH, PMVK, PNMA5, POLR3C, POP1, PRDM5, PRKAR1A, PRPF31, PRSS48, PSMA5, PSMD7, PTCD3, PTGER3, PTH, PTPRO, PUS7L, QRFP, RAB11B, RAB22A, RAB6B, RACGAP1, RAD51B, RAI14, RAPGEF5, RBM33, REPS1, RFFL, RHCG, RIN2, RIT1, RNF31, RNFT1, RPGR, RPL10A, RPS6KA3, RSPH10B, RUFY2, SCARB2, SCP2, SF3B2, SFI1, SH3TC2, SIPA1L2, SLC18A1, SLC22A5, SLC38A1, SLC39A6, SLC49A3, SLFN5, SMC1A, SMU1, SMYD1, SNX16, SRPK1, STARD8, STBD1, STK24, STX18, SULT1C2, SUN1, SYNCRIP, TBC1D3F, TBCK, TBX20, TCF12, TCF4, TCN1, TDRKH, TEKT5, TERF2IP, TEX11, TEX26, TGDS, TGIF2LX, TGIF2LY, TLDC2, TLR3, TMED6, TMPRSS7, TNFSF13, TNK2, TOMM34, TOP3B, TPTE2, TRAF3IP3, TUBB1, TUBD1, TXNRD2, UBA5, UBXN4, USF1, USP15, UTP25, VPS41, VTA1, WDCP, WDFY2, YWHAE, ZAP70, ZBTB48, ZFYVE16, ZIM3, ZMAT3, ZNF227, ZNF23, ZNF248, ZNF260, ZNF460, ZNF497, ZNF566, ZNF764, ZW10

Column: NIHMS447745-supplement-3.xlsx-Table_S2-Unnamed_6
Caption: (GST-Muted), we used Illumina sequencing to identify proteins specifically bound by GST-LYN (Fig. 2a, **Supplementary Table 1**)
Genes (293): ACRV1, ADAM22, ADAP2, ADGRG5, ADH5, ADRM1, AGBL5, AGGF1, AIFM3, ALDH2, ALDH3A2, ANKRD13A, ANKRD29, APOBEC3F, ARHGAP28, ARHGDIG, ARSJ, ARSK, ATP10D, ATP23, ATP2B2, ATP6V0A1, B4GALT4, BAG5, BAMBI, BAP1, BCAP29, BCO1, BEND3, BEST1, BTBD16, BTG4, BTN1A1, C1QL2, C1QTNF9, CAMP, CCAR2, CCDC14, CCDC142, CCDC68, CCDC86, CD1E, CDC25C, CDHR3, CDK1, CEP95, CFD, CLDN10, CLEC11A, CNKSR3, COLGALT2, COQ8B, COX4I1, CPA6, CRISPLD1, CRNN, CRYBA2, CSE1L, CSRNP1, CTAG2, CTPS2, CYP3A4, CYTH4, DAPK2, DAPK3, DCLK2, DCTN6, DHX58, DIABLO, DIAPH3, DIS3L, DPCD, DPM3, DRC11, EAPP, ELOVL5, EMILIN1, ENC1, ENTPD1, EOGT, EPB42, EPS8, ERMAP, FAH, FAM153A, FBLN7, FBXW10, FDXR, FEZ1, FGF6, FIBIN, FKBP11, FOXN3, FSCN3, G2E3, GAD2, GEM, GIN1, GMDS, GNB4, GNB5, GNL3L, GPR15, GSTM3, GZMA, HAVCR2, HCFC2, HELLS, HINFP, HNRNPLL, HYLS1, IDH2, IDI2, IFIT5, IGFBP4, IL20, IL22RA1, IL22RA2, IPO4, IRF4, ITGA4, KAT7, KIAA1958, KLHL18, KLK2, KMO, KRTAP2-4, LARP4, LARP4B, LCE2D, LETM2, LMAN2L, LOXHD1, LYG1, MBTPS2, MCM7, MCPH1, MED24, MEPE, MEST, MMAA, MMP14, MRGPRX4, MRPL45, MTDH, MYO19, NABP2, NEBL, NEK8, NEU1, NFE2L1, NPR3, NSD3, NSFL1C, NSUN2, NUDCD2, NUP85, NXPH4, OAS1, OASL, OGDH, OGN, ONECUT2, OPCML, OR2B6, OTUD3, PADI4, PARP11, PDGFRA, PDIA3, PDLIM5, PDYN, PHTF2, PIH1D2, PIP4P2, PLS3, PNMA5, POP1, PPM1M, PPP1R7, PPTC7, PRF1, PRICKLE1, PSG1, PSG3, PSG5, PTGER3, PTH, PTRH2, PXDNL, RAB22A, RAB23, RABAC1, RAI14, RARS2, RBBP5, RBM34, RFFL, RFTN1, RGS7, RIN2, RLF, RNF128, RNF31, RNPC3, RPGR, RPL10A, RPS4X, RRM2B, RSPH10B, SALL4, SAMD4A, SAP18, SCN3B, SECISBP2L, SERPINB3, SERPINB8, SF3B2, SGSM3, SKIC8, SLC18A1, SLC37A3, SMAD5, SMCO1, SMOC1, SNX17, SOX5, SPATA4, SREK1, SSH2, STAG1, STIP1, STX18, SURF2, SYNCRIP, TADA2A, TAF1D, TASOR, TBC1D15, TBC1D3F, TBX18, TCF12, TCN1, TCP11L2, TEAD1, TEX55, TGIF2LX, TLR2, TLR8, TM7SF2, TMEM237, TNFSF13, TNK2, TOP3B, TOR1B, TPD52L2, TPX2, TRIM15, TRPC7, TRPS1, TRUB1, TSGA13, TTC33, TUBB3, TUBB6, TUBE1, TXNRD2, UBA2, UBA6, UBD, UBE2W, UNC50, VAPB, VASH2, VPS35, VTA1, WAPL, WDR86, WDR89, WDR91, WNK1, XPNPEP3, XRN2, ZBBX, ZBTB43, ZFP64, ZMYM4, ZNF23, ZNF254, ZNF540, ZNF567, ZNF655, ZZZ3

Column: NIHMS447745-supplement-3.xlsx-Table_S2-Unnamed_11
Caption: (GST-Muted), we used Illumina sequencing to identify proteins specifically bound by GST-LYN (Fig. 2a, **Supplementary Table 1**)
Genes (295): ACBD7, ACRV1, ACVR1, ACVR2B, ADAM8, ADGRE1, ADSL, ADSS2, AIF1L, AKIRIN1, ANKHD1, ANKRD13A, ANKRD29, AP3D1, APBB1, ARHGAP12, ARHGDIG, ASF1A, ATP10D, ATP23, ATP6V1B2, BAMBI, BCAT1, BEST1, BRIP1, BTBD16, C11orf24, C15orf40, C1GALT1C1, C20orf96, CACNB1, CALN1, CAMP, CAPN13, CAPSL, CCAR2, CCDC86, CCDC87, CCN1, CCN6, CCNK, CD200R1, CD40LG, CDC25C, CEP57, CEP95, CFAP210, CFDP1, CHRNA3, CLUL1, CLYBL, CNDP1, CNPY2, COMMD2, CRISP2, CRYBA1, CSRNP1, CYP1A1, CYRIB, DAAM2, DAB2, DACH1, DCXR, DDIAS, DDOST, DGLUCY, DHX29, DIABLO, DNASE1L3, DPH3, DSN1, DTWD1, DUSP6, DYNC1LI1, ECD, EEF2, ENO2, EPHA7, EQTN, ERBB4, ERP44, ESM1, FAAH, FAM110B, FAM111B, FEZ1, FKBP11, FOXN2, GABRG1, GAN, GARIN6, GCC1, GCLC, GDF15, GDNF, GEM, GET4, GFM1, GGA2, GK5, GNB5, GPLD1, GRID1, GRIN2A, GRK6, GSTM3, GTF2IRD2, HACL2, HHIPL2, HLA-DQB2, HMGCLL1, HP1BP3, IDH2, IDI2, IFT81, IGFBP5, IL20, IL22RA1, ING3, INHBA, IPO4, IQUB, KDELR3, KIAA1191, KIFAP3, KLHL24, KLRG1, KMO, KRT20, LARP1B, LARP4, LARP4B, LCE2D, LCN8, LIMD1, LMNB1, LRRC3B, LRRTM2, LRWD1, LZTR1, MAF1, MAGT1, MAPDA, MAPT, MAT2B, MED24, MED28, MID1, MID2, MIEF2, MKX, MOB1B, MOXD1, MPHOSPH6, MTRF1, MYORG, NAA10, NAV1, NCAPH, NDUFB3, NEU2, NPDC1, NRIP2, NXPH4, OCLN, ODAM, OR11A1, OR2B6, P2RX1, PABPC3, PCDHGB1, PDGFRA, PDHA2, PDHX, PDLIM5, PEX7, PHF12, PIP4P2, PLD3, PMCH, PNMA5, POLR3C, POP1, PPIB, PPM1M, PPTC7, PRCP, PREB, PRKAG1, PRPF31, PSG5, RAB23, RAB3B, RAB6B, RABAC1, RAI2, RBP1, RHCG, RHOC, RIT1, RLF, RNASE9, RNF128, RNFT1, RNPC3, ROM1, ROR1, RPS3, RPS4X, RPS6KA3, SAMD4A, SARAF, SARNP, SBNO1, SCAMP1, SCN3B, SCP2, SDSL, SEC61A2, SEMA4G, SERPINB8, SETDB1, SF3B2, SH2D1B, SIRAL1, SLC18A1, SLC1A7, SLC25A16, SLC25A32, SLC2A1, SLC2A2, SLC48A1, SLC4A5, SLC6A20, SMTN, SNX17, SOX5, SPATA4, SREK1, STK33, STMN4, STXBP6, TAF11, TAFA4, TAS2R60, TBX20, TCEANC, TENT5A, TEX11, TIAM1, TIMMDC1, TLDC2, TMED6, TMEM59, TNMD, TOMM34, TOR1AIP1, TRIM38, TRIM54, TRIM55, TRIM7, TRIM9, TRIP13, TTC33, TUBB6, TXNDC8, UBA3, UBE2A, UBE2W, UFC1, UMPS, UNC50, UPRT, USP12, USP15, USP28, USP36, VASH1, VEGFD, VEPH1, VMA12, WASHC3, WDCP, WIF1, WNK1, XPO7, YIPF5, ZKSCAN4, ZNF18, ZNF23, ZNF268, ZNF302, ZNF460, ZP2, ZZZ3

Column: NIHMS447745-supplement-3.xlsx-Table_S3-Unnamed_1
Caption: (GST-Muted), we used Illumina sequencing to identify proteins specifically bound by GST-LYN (Fig. 2a, **Supplementary Table 1**)
Genes (72): ABI2, AIMP2, ARSA, ASB13, BMI1, BTBD10, C2orf15, CAMTA2, CBR4, CCDC74B, CCL5, CFAP107, CFD, CLIC5, CRYBA2, CWF19L1, DCN, DCXR, DRC12, DUSP19, DYNLT2, ECSIT, ELMOD1, EMC3, EXOG, FANCF, FOXM1, GRIN2B, GTF2F2, HEATR1, HNRNPLL, IFT57, IKBIP, ISG20, ITGB3, KRTAP11-1, LCK, LMCD1, LPCAT1, LUZP4, MAP4K5, MAX, MYLK4, NEFL, NELFA, P2RX7, PAK6, PBX4, PDPK1, PPM1N, PRKCH, PRKCZ, PSMC5, RAB29, RAB7B, RBFOX1, RBX1, SCML4, SCRN2, SEC11C, SMPD3, STK10, STK11, TAF8, TEDC2, TIGD1, TXNRD3, UBXN11, WARS1, ZCWPW1, ZNF416, ZNF503

Column: NIHMS447745-supplement-3.xlsx-Table_S4-Primers_for_RT-qPCR_analysis_of_precipitated_ORFs
Caption: (GST-Muted), we used Illumina sequencing to identify proteins specifically bound by GST-LYN (Fig. 2a, **Supplementary Table 1**)
Genes (25): ABL1, ANKRD54, AURKB, BLK, BTK, CAMK2D, CDK2, EPHB4, ERBB3, ERBB4, FYN, HCK, HNRNPF, ILK, LYN, MAPK14, PDCD4, PIK3R3, PIM3, SH2D1A, SH2D4A, SRC, TGIF2LX, TRIM9, YES1
